Paper: PMC9294182
Gene lists read by software from the paper's tables and supplementary files (Rummagene). Names were converted to human gene symbols, whatever the organism studied; row order is not kept.

Column: mmc4.xlsx-Sheet1-Supplementary_Table_S1_List_of_377_genes_from_CancerSCANTM
Genes (376): ABCB1, ABCC1, ABCC3, ABCG2, ABL1, ABL2, ABRAXAS1, AKT1, AKT2, AKT3, ALK, APC, APCDD1, APOBEC3A, APOBEC3B, AR, ARAF, AREG, ARID1A, ARID1B, ARID2, ASNS, ASXL1, ATM, ATR, ATRX, AURKA, AURKB, AXIN1, AXIN2, AXL, B2M, BACH1, BAP1, BARD1, BCL2, BCL2A1, BCL2L11, BCL2L2, BCL6, BCOR, BCORL1, BIRC7, BLM, BRAF, BRCA1, BRCA2, BRIP1, CALR, CARD11, CASP8, CBFB, CBL, CBLB, CCND1, CCND2, CCND3, CCNE1, CD274, CD79A, CD79B, CDC73, CDH1, CDH2, CDH5, CDK12, CDK4, CDK6, CDK8, CDKN1A, CDKN1B, CDKN2A, CDKN2B, CDKN2C, CDX2, CEBPA, CHD4, CHEK1, CHEK2, CHUK, CIC, CREBBP, CSF1R, CSF3R, CTNNB1, CUL4A, CYP17A1, DDR2, DIS3, DNMT1, DNMT3A, DOT1L, DPYD, EGF, EGFR, EML4, EP300, EPHA2, EPHA3, EPHA6, EPHA7, EPHB1, EPHB4, EPHB6, ERBB2, ERBB3, ERBB4, ERCC1, ERCC2, ERCC3, ERCC4, ERCC5, ERCC6, ERG, ESR1, ETS1, ETV1, ETV4, ETV5, ETV6, EWSR1, EZH2, FANCA, FANCC, FANCD2, FANCE, FANCF, FANCG, FANCI, FANCL, FANCM, FAT1, FAT3, FBXW7, FCGR2B, FGF1, FGF10, FGF14, FGF18, FGF19, FGF2, FGF23, FGF3, FGF4, FGF5, FGF6, FGF7, FGF8, FGF9, FGFR1, FGFR2, FGFR3, FGFR4, FLCN, FLI1, FLT1, FLT3, FLT4, FOXA1, FOXL2, FOXP1, FRS2, G6PD, GATA1, GATA2, GATA3, GEN1, GLI2, GNA11, GNAQ, GNAS, GSTP1, H3-3A, H3C2, HDAC2, HGF, HIF1A, HNF1A, HRAS, HSP90AA1, HSPH1, IDH1, IDH2, IDO1, IGF1, IGF1R, IGF2, IGF2R, IKBKE, IKZF1, IL1B, IL7R, INPP4B, INSR, IRS2, ITK, JAK1, JAK2, JAK3, KAT6A, KCNJ5, KDM5A, KDR, KIF5B, KIT, KMT2A, KMT2D, KRAS, LAMP1, LRP1B, LRP6, LTK, MAD1L1, MAP2K1, MAP2K2, MAP2K4, MAP2K7, MAP3K1, MAP3K13, MAPK1, MCL1, MDM2, MDM4, MED12, MEN1, MET, MITF, MLH1, MLLT3, MPL, MRE11, MSH2, MSH3, MSH6, MTHFR, MTOR, MUTYH, MYC, MYCL, MYCN, MYD88, NBN, NCOA3, NCOR1, NF1, NF2, NFKBIA, NKX2-1, NOTCH1, NOTCH2, NOTCH3, NOTCH4, NPM1, NRAS, NRG1, NSD1, NT5C2, NTRK1, NTRK2, NTRK3, PAK1, PAK5, PALB2, PARP1, PARP2, PARP3, PARP4, PAX3, PAX7, PBRM1, PDCD1LG2, PDGFRA, PDGFRB, PDPK1, PIK3CA, PIK3CB, PIK3CD, PIK3CG, PIK3R1, PIK3R2, PKHD1, PLCG1, PML, PMS2, POLE, PPARG, PPP1R15A, PPP2R2A, PRDM1, PTCH1, PTCH2, PTEN, PTPN11, PTPRD, RAB35, RAC1, RAD21, RAD50, RAD51, RAD51B, RAD51C, RAD51D, RAD54L, RAF1, RB1, RET, RHBDF2, RICTOR, RIT1, RNF43, ROS1, RPS6KB1, RPTOR, RRAS2, RSF1, RUNX1, SDHAF2, SDHB, SDHC, SDHD, SERPINB3, SETBP1, SETD2, SF3B1, SH2B3, SLC29A1, SLX4, SMAD2, SMAD4, SMARCA1, SMARCA4, SMARCB1, SMO, SOCS1, SOX2, SPEN, SPOP, SRC, SRSF2, STAG2, STAT3, STAT4, STK11, SUZ12, SYK, TBX3, TERT, TET2, TFRC, TGFBR1, TGFBR2, TMPRSS2, TNFAIP3, TNFRSF14, TNKS, TOP1, TOP2A, TP53, TPMT, TSC1, TSHR, TTF1, TYMS, U2AF1, UGT1A1, VEGFA, VHL, WEE1, WT1, XPA, XPC, XRCC1, XRCC2, XRCC3, ZNF217, ZNRF3

Column: mmc3.xlsx-Sheet1-Unnamed_7
Genes (79): APC, ARAF, ARID1A, ARID2, ASXL1, ATM, ATRX, BCOR, BCORL1, BLM, BRAF, BRCA2, BRIP1, CARD11, CBL, CCND2, CDK12, CDK4, CDK6, CDK8, CDKN2A, CDX2, CHUK, CUL4A, DDR2, DIS3, DOT1L, EP300, EPHA3, EPHB1, ERCC2, ETV1, ETV5, ETV6, FANCM, FAT3, FGF10, FGF3, FGFR3, FLT1, FLT3, FLT4, IGF1R, INSR, ITK, JAK1, JAK2, KAT6A, KDM5A, KIT, KRAS, LRP1B, LRP6, MCL1, MED12, MET, MLH1, MSH2, MSH6, NF2, NOTCH2, NOTCH4, NRAS, NSD1, PALB2, PBRM1, PIK3CG, PKHD1, PMS2, PTCH1, RB1, RUNX1, SETBP1, SF3B1, SMAD2, SOX2, SPOP, TOP1, TP53
